Paper: PMC8451627
Gene lists read by software from the paper's tables and supplementary files (Rummagene). Names were converted to human gene symbols, whatever the organism studied; row order is not kept.

Column: YRER_A_1976568_SM3573.docx-0-Gene
Caption: Supplemental Material  Click here for additional data file
Genes (8): CCL2, FOXO1, GAPDH, IL10, IL4, IL6, SIRT1, SIRT3
